Gene lists read by software from the paper's tables and supplementary files (Rummagene). Names were converted to human gene symbols, whatever the organism studied; row order is not kept.

Genes (5): NT5E, THY1, CD44, PECAM1, PTPRC
Column: IJBMS-17-685.nxml--Antibody
Caption: washing with PBS, cells were incubated with antibodies against CD90, CD73, CD45, CD44, and CD3**1**  Details of used antibodies in flowcytometryCD90CD44CD73CD45CD31Rat IgG2bRabbit polyclonal IgGGoat anti-Rabbit IgGGoat anti-mouse IgG-FITC

Paper: PMC4322153
